Paper: PMC3504713
Source: Rummagene, which extracts columns of genes from supplementary tables. Genes are given as human symbols even where the study used another organism, and not in the table's order.

Column: cdd201289a.nxml--Commmon_for_induced_and_repressed
Caption: as well as p53, were overrepresented in the promoters of both categories of genes (**Table 2**)  Transcription factors predicted to have their binding sites in the vicinity (±100 bp) of the p53-binding sitesFactorARNTBCL6DEAF1HIF1A
Genes (23): AHR AR EBF1 EGR1 ETS1 GTF3A HIC1 NR5A2 PAX3 PAX4 PAX5 PPARA REPIN1 SOAT1 SP1 TEAD2 TP53 VDR WT1 ZBTB14 ZBTB7A ZBTB7B ZIC3

Column: cdd201289a.nxml--Unnamed_4
Genes (13): BACH2 ETV7 HAND1 HNF1A JUN MAF MAZ MYOG NR3C1 PAX6 SMAD3 SP3 ZBTB33
